Paper: PMC3319019
Gene lists read by software from the paper's tables and supplementary files (Rummagene). Names were converted to human gene symbols, whatever the organism studied; row order is not kept.

Column: ECAM2012-467531.nxml--Abbreviation
Caption: to identify the proteins. The detailed results of the protein identification are presented in **Table 1**  Proteins showing altered abundance after treatment with either AS extract or FA compared to the DMSO control and identified by LC-MS/MSPRDX6ANXA2PRDX4TPISPARK7SAR1AGSTP1PRDX2TCTPPDIA3UBE2NNDKBMARE1SEC13STRAPHSP60IF5A1LDHBPSME1HSPB1PGK1VIMEANXA5CAPNS1HSP6LEG1VAT1FRILP08758GLRX3ARPC5
Genes (25): ARPC5, LDHB, PRDX6, UBE2N, PRDX4, SEC13, CAPNS1, NME2, GLRX3, VAT1, PDIA3, SPAG1, SAR1A, ANXA5, HSPB1, C6orf58, PARK7, PGK1, PRDX2, GSTP1, ANXA2, PSME1, HSPD1, STRAP, TPT1
